Paper: PMC10985863
Source: Rummagene, which extracts columns of genes from supplementary tables. Genes are given as human symbols even where the study used another organism, and not in the table's order.

Column: 12887_2024_4646_MOESM1_ESM.pdf-1-S31
Genes (15): FAU, RPS20, RPS17, RPS24, RPS18, RPS27, RPS23, RPS28, RPS29, RPS21, RPS15, RPS26, RPS25, RPS16, RPS19
